Gene lists read by software from the paper's tables and supplementary files (Rummagene). Names were converted to human gene symbols, whatever the organism studied; row order is not kept.

Genes (27): HGF, IL2, IL21, IL13, IL9, CXCL1, IL7, IL27, IL10, VEGFD, IL6, EGF, BDNF, LIF, FGF2, VEGFA, KITLG, IL22, CXCL8, IL5, IL4, CSF2, CCL5, IL31, CCL2, IL15, IL18
Column: Table_1.docx-0-Unnamed_0; Table_1.docx-1-Unnamed_0; Table_1.docx-2-Unnamed_0
Caption: of the three moments (1, 3 and 6 days) between survivors and non-survivors ( **Tables S1-3**)  Click here for additional data file

Paper: PMC9551198
